Paper: PMC12063214
Gene lists read by software from the paper's tables and supplementary files (Rummagene). Names were converted to human gene symbols, whatever the organism studied; row order is not kept.

Column: 12879_2025_Article_10914.nxml-Table_2-Cytokines
Genes (24): BDNF CCL2 CCL5 CXCL10 EGF FGF2 HGF IL10 IL13 IL15 IL17A IL18 IL2 IL22 IL27 IL31 IL4 IL5 IL6 IL7 IL9 KITLG LIF VEGFD

Column: 12879_2025_Article_10914.nxml-Table_3-Cytokines
Genes (7): CCL2 CXCL10 HGF IL15 IL17A IL2 IL27
